Gene lists read by software from the paper's tables and supplementary files (Rummagene). Names were converted to human gene symbols, whatever the organism studied; row order is not kept.

Genes (14): BAX, GBA1, PLK2, CCND1, EI24, POLR2H, MEP1B, LIPA, ITM2B, PCNA, AEN, ZMAT3, EPHX1, INKA2
Column: v1.xml-Table_1-Gene_Symbol

Paper: PMC13513574
